Gene lists read by software from the paper's tables and supplementary files (Rummagene). Names were converted to human gene symbols, whatever the organism studied; row order is not kept.

Genes (29): ADH7, ALCAM, ALDH3A1, CA6, CPXM2, CRTAC1, DAPL1, DCDC1, FMO2, FN1, ITGA9, KLK10, KLK6, KLK7, KRT12, KRT14, KRT18, KRT19, KRT3, KRT7, KRT8, MKI67, NTRK2, RASGRF1, SEMA3A, SERPINA3, SERPINB7, TP63, VIM
Column: pone.0047187.pdf-1-Gene_symbol

Genes (34): ANO4, ANXA3, CCNA1, CD36, CLC, CNTN4, COXFA4L3, CPVL, DGKB, FAM169A, FMO1, GABRP, GRIN2A, HAS2, HLF, HSPB8, INHBA, IVL, LURAP1L, NETO2, PRUNE2, SCIN, SIAH3, SLC16A12, SLC16A6, SPON1, ST6GALNAC3, SYTL5, TCN1, TFPI2, TINAGL1, TMEM100, TRIM36, VTCN1
Column: pone.0047187.s003.pdf-0-Gene_symbol
Caption: **Table S1**  Additional transcripts and functional clustering of selected genes in LESCs compared to differentiated corneal epithelium with high or low FC or previously documented relation to LESCs (n = 3, p<0.01). (PDF)  Click here for additional data file

Paper: PMC3467238
